Paper: PMC8146904
Source: Rummagene, which extracts columns of genes from supplementary tables. Genes are given as human symbols even where the study used another organism, and not in the table's order.

Column: biology-10-00366.nxml--Functions_in_Pathology
Caption: examples of RBP dysregulation and their subsequent contribution to the development of human diseases (**Table 1**)  Table displaying disorders arising from RNA-binding protein (RBP) dysfunction. Dysregulation of RBPs can lead to diseases such as cardiovascular and peripheral vascular disease, diabetes, cancer, and neurodegenerative diseaseRBFOX2HuR/ELAV1TTPQKIU2AF1SF3B1NELFELIN28CPEB1IGF2BPeIF4ESRSF1ATXN2hnRNPA1MATR3TIA-1TDP-43FUSNova 1 and 2FUBP1
Genes (14): SF3B1, SRSF1, TIA1, RBFOX2, FUBP1, QKI, LIN28A, U2AF1, TARDBP, MATR3, FUS, NELFE, ATXN2, CPEB1
